Paper: PMC12775124 (part 1 of 3)
Gene lists read by software from the paper's tables and supplementary files (Rummagene). Names were converted to human gene symbols, whatever the organism studied; row order is not kept.

Column: 41467_2025_68074_MOESM1_ESM.pdf-15-Gene_name
Genes (6): EEF1B2 ARF1 LYN FYN GNAI3 COX17

Column: 41467_2025_68074_MOESM4_ESM.xlsx-Ac-NDUF4_NDUF4_DDA-Gene_names
Genes (1156): ZFR UPF1 FAF2 KRT9 ATP2C1 MRPS24 GNB4 NT5E HELZ MRTO4 LARP4B MMS19 TRMT1L DDOST ZCCHC7 RBM14 SNRNP70 EMC7 TSC22D4 POLR2D FXR2 NUP107 SACK1H TWF1 RPS17 RPS8 VDAC1 HSP90AA1 UBTF COPZ1 SUPT6H MSI2 PPP1R13L DDX31 MRPS12 RSPRY1 SLC2A1 NMT1 SDAD1 MCM4 IGF2BP1 RPS20 RPSA LUZP1 RPL22L1 KRT10 RPL9 PHB1 COX6C DCAF1 MYO5C ELOA HNRNPH1 PPP1R9B DNAJC11 CTTN TMED10 MRPS33 RRS1 RANBP2 MAP7D3 EIF6 ATP2A2 RPL35 NPM1 INF2 GAPDH ASPH ATP1B3 YBX1 SUPT5H MARCKS SLC38A5 EIF4G2 HNRNPL ABCF2 ABCD1 CHMP4B RPN2 DSG2 ABCC1 CCNT1 GNG12 COX6A1 COPB1 RSL1D1 PCBP1 SLC39A14 GNL2 SNRPA1 DST SNRNP40 SRP68 EIF4G1 CTCF NDUFA12 ERH TUBA4A NDUFS6 TM9SF1 PPIH LYN BCAP31 SF3B1 RPL35A CCDC137 CDC73 SRPK2 NOP2 EVPL TCP1 ITGB1 IMP4 NRBP1 UBR4 PRDX1 CUL4A MEPCE NUMA1 EIF3L MYO1E IGHMBP2 ATP5PD KRT80 LGALS1 MYH10 PYCR1 LMAN1 RPL26 SKIC3 SCD DDX6 MVP AFG3L2 CCDC127 GNL1 ACTB GAN CHLSN RPL23A DDX55 AFAP1 MTX3 HSPH1 ITPR3 HM13 RFC4 SSBP1 MGST1 NDUFS1 RCN2 EBNA1BP2 TNFAIP1 AP2A1 RPS28 PWP1 MTCH1 SNU13 RNF5 HEXIM1 GALNT2 NOC4L TMOD1 COPG1 KNOP1 NEMF SRSF5 NOL6 ATP5PB RPL18 DDX23 EMC3 NDUFS3 HNRNPDL EXOSC3 RPL7 LRRFIP2 CARD19 VIM FASN EIF3A TUBA1C NAP1L1 SEC61B NDUFS5 SEC11A FBXL6 HSPA5 NEXN SDHA LARP1 EFHD2 RPL21 TMA16 DNAJB11 TOMM5 EIF3E COX4I1 CISD1 SACK1B SLC1A3 PALM2AKAP2 EIF4A3 POLR2E SNRPF RPL24 HSPA9 ACIN1 NUP62 G3BP1 SRPK1 NUP133 HNRNPA0 TUBB4A ERLIN1 STT3B NDUFAF4 H1-2 EBP RCL1 TNRC6B PFKL NDUFB2 ATP13A1 YWHAB MCCC1 CDC5L PA2G4 ZC3HAV1 TFB1M NUCLEOLIN ADAR MLEC RPS5 PUM1 LIMCH1 SLC25A10 TSR1 BAG3 EPB41L2 CYB5R3 ELOC YBX3 PKM SUPT16H PC DDX21 GALNT7 LPCAT1 IMMT FAR1 ACTN4 EIF3K SART1 PIGT TMEM205 DDX28 RPP40 PTBP1 RRAS2 VAPB UQCRQ AUP1 XPOT RBMX CSE1L PLEC NCLN HNRNPR ABCG2 AP2M1 NUP214 APOBEC3C KPNA3 TOMM40 BTF3 TONSL FTSJ3 POLR2A EFTUD2 RHOF RAB35 ITPR2 ANKRD28 CIAO1 GCN1 RPL4 TRIM27 DDB2 KCMF1 TMED3 PLEKHG3 ERI1 MRPS22 STON2 CLTC PGAM5 CCT3 ATP5F1A LTN1 LTV1 XRN2 FUS PACSIN3 RBM19 NOB1 EIF3D PLS3 CHD4 POP1 RBM34 B2M RFC5 WDR12 NDUFB8 TMX2 ATP1B1 MYO1B GNL3 MRPS10 LDHB SKIC8 TUBB3 ERGIC1 MRPS21 FLVCR1 ABLIM1 FLOT2 TM9SF3 PES1 HNRNPA3 MTFR1 COX6B1 UQCRC2 YWHAE ZNF622 BAG1 NUP210 SVIL COPB2 JUP PARP1 NOL10 SLC25A13 SLC30A1 ARCN1 LIMA1 SLC25A4 CSNK1A1 PCCA CAVIN1 ARPC3 DHX9 MRPS7 DUSP11 U2AF2 SLX9 GNAI3 PRSS56 CD44 UTP14A RAI14 MYO1C CD70 PTPN1 RRP1B ALG1 RPS23 SNRNP200 TFDP1 DDX1 RABL3 UBR5 MAP7D1 NCBP1 BANF1 AATF RPL28 RPL18A RAB1A WDR74 TBL3 MKI67 FAM107B IQGAP1 OGFOD1 TRPM7 C11orf98 NDUFB10 ICMT LAS1L LRRFIP1 NMD3 DLST DAP3 NIP7 PFKM NEGR1 ATP6V0A1 PPL PHGDH CLINT1 DHX37 RPRD2 UBAP2L PWP2 ANKRD17 RAB14 DDX27 RPS7 NUFIP2 TUBB2B G6PC3 DCTN1 USP16 BCLAF1 PRKAR2A CHD3 CCDC86 PRKRA EIF3H BASP1 GTF3C1 TOMM20 ARHGAP21 ADARB2 KRI1 EIF4A1 CYB5B RPL10 NDUFA9 RAB7A SLC25A6 SAMM50 PCBP2 KTN1 DDB1 DSP IARS1 MRPS9 RFC2 DDX17 RAP1B SYNPO MTDH ITPRID2 RSL24D1 EMD SOAT1 DNAJA3 STOM EPRS1 TRMT10C SMARCA5 RPS4X DHX15 TPM4 HTATSF1 HNRNPU NPM3 BAZ1B NOP16 STT3A MRPS35 RPL14 GRWD1 GNL3L EIF3I DDX56 PNO1 PPP1R18 POLR2B SLC43A3 SCAF1 PUM3 DPM1 SRPRA RBBP4 RPLP1 EIF3G KRAS PTRH2 RPL3 DLG5 ARHGEF2 NUP93 BSG UTP18 NIPSNAP2 ACTR1B ELOVL5 MCM6 UQCRH CHCHD3 YES1 TIMM50 DNAJA2 SLC16A3 MLF2 EEF1G PHLDB2 KRT5 FLOT1 RHOT2 USP10 SNRPD1 CBX3 NOP58 SQSTM1 LMO7 GAR1 COX20 SPTBN2 NSA2 FBL FLNA CFL2 RPL29 DDX54 RPS15A PLGRKT ZNF766 RPL19 AP2B1 NUP98 FKBP8 RPL31 NUP85 TRIP4 MRPS27 CYB5R1 MRPS11 YWHAG CAV2 MISP TUBB4B GART HSD17B10 GPAA1 SRSF4 SLC3A2 HSP90AB1 GNB2 TMED4 TUBA1B DBN1 RPL8 DUSP12 CSTB SLC35E1 ELOVL1 NOP10 PCCB FAM162A SLC4A7 MCCC2 SF3B2 OXA1L LAMTOR3 SSRP1 RIOX1 BMP2K MRPS18B RIOK2 SLC25A22 SLC1A5 ERMP1 CHCHD6 HNRNPF CAVIN3 SLC25A1 DHX29 SLC38A2 ATP6V0D1 RBM42 ANP32B C1QBP HSPA8 EPS15 PRMT5 SF3A2 SRSF6 TM9SF2 TREX1 SLC25A17 NSF COX5B SNRPD3 SRP19 MYO19 FOLR1 MYPN IMP3 RPS11 SRP14 ACTR1A ABCD3 RPS6 SCO1 LMAN2 CAPRIN1 PIGS PKP3 RFC3 BCCIP MICAL3 CYC1 EEF2 MYCBP2 MRPS5 PTCD3 RPL11 PKP2 SURF4 TMEM70 GTF3C4 XPR1 KHDRBS1 CAV1 ZNF593 CORO2A LBR SPCS3 GNAI1 HS2ST1 LMNA CAPZB SEC61G HSPB1 SKP1 SPATS2L SLC39A10 RPL10A HNRNPUL1 G3BP2 EMC8 GLB1 HNRNPC NES AHNAK DIAPH1 CTNND1 RAB9A MOV10 THRAP3 TRAM1 RPL22 PNN LGALS3 RPS3 NIFK COX7A2 PRPF3 SSB DDX50 NKRF ZNF668 IFRD2 NOL9 H4C1 GRTP1 HNRNPAB IFRD1 MRPL22 TMED5 DNAJC21 CPM RPS9 CEBPZ CD58 PRRC2A ATAD1 RPRD1A MRPS25 NUP155 RCN1 ATP5PF RPL38 MATR3 TRA2A RPL37A COPG2 CHTOP OCIAD1 PPP1CA RPL23 CLTB GOLM1 POLR2H GPATCH4 FYN DHCR7 WDR1 KRR1 LLPH PPP1R12A PRPF19 MOGS ATP5F1B PRPF6 LMNB1 NDUFS2 HNRNPD CORO1C EIF3J TPP1 MYO5A HSPA4L CCDC47 SKIC2 PPP1R9A NUP88 WDR77 RPL13 PAK1IP1 CCDC124 MTREX PFKP RRP12 PRKDC NAT10 H1-10 ADD1 ASCC2 ATP5MG GORASP2 MYO6 NDUFV1 RPL7L1 CLTA COPE KRT7 ARHGEF17 ITGA1 KPNA4 PSMA5 TOP2A TXN CERS2 RPS15 TARS1 CRKL COPA RPN1 DRG1 TEX10 AIFM1 TCOF1 TM9SF4 HACD3 ACACA RPL34 POR GTF3C5 REXO4 IGF2BP3 SLC25A11 RPS27L MYO5B DKC1 PDCD11 ERLIN2 EIF3B SFXN1 RTCB RIOK1 NDUFA10 H3C15 SLC25A5 KIDINS220 PRPS1 SRP72 RPL15 TAP2 DHX57 CDC42 CCT8 PGRMC1 MRPS16 ATXN2L STAU2 CFL1 VAMP7 TMED2 RPS3A CCT2 ILF3 CPT1A PGRMC2 TUBB6 SEC61A1 SURF6 ATP5F1C RAE1 RAB2A TECR DNAJA1 RACK1 AKAP8 CMAS MYL6 DCAF8 GNB1 DDX5 ATP5PO TOP1 TRIM26 HSPA2 YTHDC2 GNAI2 TMTC3 YTHDF2 UACA WBP11 PAF1 RPS19 CANX PALM HNRNPH3 DDX20 FAU RPL27 NSUN2 DDX18 POLDIP3 NDUFA8 PRSS21 NOL12 PPIA PRPF4 HLA-C SF3B3 RPS27 ZNF326 MRPS14 MYL12A SPECC1 LMNB2 HEATR3 SSR4 MRPS31 RMDN3 TMPO ERBIN ALDH18A1 ATP6V0A2 PPP1CB PLIN4 H3C1 NOLC1 GANAB ILF2 SNRPB2 LRPPRC CD59 ATP1A1 KRT17 SYNM CTPS1 ASCC3 SF3B5 YME1L1 CEPT1 FNDC3A TRIM28 TBL2 ARPC1B RPS27A PRPF8 LAMTOR1 PELP1 BMS1 RPL32 RAB1B BRIX1 RPL6 TUBB MYH9 SFXN3 GNAS AP2S1 RAB6A SEC13 RPF1 TRA2B BTF3L4 SEC22B ARPC5L RRP7A SPTBN1 CEP76 TRIP13 HAX1 NUP160 TMEM165 HECTD3 RTRAF CCT6A SNRPD2 LRRC59 SLC25A24 DNAJC10 RPS12 PIEZO1 BST2 GSN MAGT1 HDLBP RRP15 HSPA4 VAPA RBBP7 RBM8A RPS29 RPS18 HNRNPM NOP56 IWS1 POLR2G ZMPSTE24 UQCRB GTPBP4 MRPL47 EI24 XRCC5 CPS1 NNT ZNF281 TCF25 DHCR24 RPS24 SPCS2 BAG2 WLS H2AC21 SRSF9 MTX2 ARPC2 SLC7A5 CCDC59 NVL MSN CD55 SRSF3 PCMT1 HSPD1 DDX24 TAP1 ACTN1 FKBP9 RBM28 RPL26L1 SYNCRIP HADHA FLNB SRP9 ACTR3 ACTG1 CTR9 GOLIM4 SLC16A1 HIGD2A PRRC2B OSBPL3 DAP RPL27A MYO18A RAB10 TOMM70 MTCH2 RPS2 NACA ARL1 TMOD3 PHB2 PPFIBP1 ITPR1 PIGK MCU TSLIG3A SEC16A NDUFA13 SSR1 RPS25 NDUFB9 ZZEF1 RALY CEP170 RPF2 LAMTOR2 LARP7 HNRNPA2B1 BAZ2A COBL PABPC4 MAP7 LEO1 CALU ASCC1 KANK2 ACTL6A SRSF7 ACTR2 NDUFB4 DHX30 NHP2 ATP5MK TOMM7 H3-7 RIOK3 EIF4ENIF1 RNPS1 EIF3M ALYREF MUS81 RPL36 ANKHD1 NOC3L IGF2R KIAA1671 IPO5 RPL5 H1-5 COX7A2L NDUFS8 NOP53 LYAR CCT4 SF3A1 MACROH2A1 S100A10 WDR18 RPRD1B TPM1 CAPZA1 RPS21 B4GALT1 GPRC5A MICA CLPTM1 TFRC LAMTOR5 FKBP10 PDE3A EMC1 CTNNA1 CAD PON2 MPRIP PLS1 SLC25A12 MYBBP1A SRSF1 RPL12 RUVBL1 DAB2 AKAP8L SRRT C4BPA SPTAN1 DAPK3 MRPS26 MGST3 RPL30 EIF3F KCTD10 WDR3 LARP4 CSNK1G2 LACTB PDCD4 SERBP1 PRRC2C VDAC2 RPS14 SPATS2 KRT1 CRTC3 NDUFA2 GID8 KRT18 ESYT2 VDAC3 STOML2 TRIM29 ATXN2 RPS16 TMED9 DCAF10 IFI30 GTF3C2 MPHOSPH10 SON RPS13 ELOB KRT8 FHL2 TMEM33 XPO1 HP1BP3 RPL7A MT-CO2 MRPS34 CLPTM1L HERC2 RFC1 MCM7 COX5A KPNA2 ACACB POLR2I SORCS2 PLAUR LSG1 DIMT1 XRCC6 GNAO1 HERC5 H2BC11 UBE2G2 SRP54 RPLP2 GPX8 TPRN BYSL NIPSNAP1 SLTM EPPK1 QPCTL UQCRC1 DCTN2 HLA-A SLC25A3 TPM3 SND1 CAPZA2 POLR2C FLII UTP23 UNC50 RRP8 TOMM22 POLRMT PROCR RUVBL2 BOP1 FXR1 GLYR1 CIAO2B WDR26 WDR36 CKAP4 RBM39 RAVER1 HNRNPK RSBN1L

Column: 41467_2025_68074_MOESM4_ESM.xlsx-Liver_Ac-Lyn_Lyn-Genes
Genes (1820): HDGFL2 LRRC59 TMOD1 MYL12B KCTD10 FRG1 TUBB DCTN2 MRPS28 SACK1H SFXN1 POLR1D PAF1 PRP4K CYFIP1 OSBPL8 MADD TNS1 KRT13 HOOK3 UTP25 ADAMTS14 TGM3 MYZAP CEP44 C2CD2 MTCH2 PPAN POLR1B NOP2 LAS1L RPL30 POR MRPS16 GPX1 MYO1F LARP1 TMEM33 STT3B DLG1 PROX1 NID2 ABHD16B DNAJA1 APOD NUP133 SYPL1 AP2B1 TPM2 ITIH2 ARPC4 TARBP2 UTP15 ASPH NCBP3 ARHGAP42 EPX RUVBL2 POLR1E LYN DDX6 SEMG1 SARS1 KAT14 RPA1 GAK EIF3M MYBL1 AHCY STARD10 GTF2F1 ABCB11 COL14A1 BAZ1B LSR PPFIA1 LY6K CAP2 PTMA ARG1 MTREX PCBP2 EVA1A MPC2 OFD1 RPS27A KLHDC4 PSMA5 XRN2 EIF4E2 TBL2 RCL1 RBM4B MYO1E IMP4 NUP160 DSC3 GBA1 GTF2F2 ROR1 ANTXR2 SPRR3 PARP1 ZG16B RPS26 TFIP11 TOP3B NAA40 SSR1 RGN CLCN2 RANBP10 NCCRP1 MRTO4 SAP30BP DHX57 HSD17B4 RBBP6 RPS13 TTPA GSTA5 TUBG2 CDR2 SRSF10 SERPINH1 ZC3H14 JRK CHD9 SLC25A10 EXOSC5 UBTF PHLDB2 TXNL4A RPS24 THOC6 G3BP1 BPIFB1 EIF3I CPEB4 CLTCL1 NACC1 DDX41 AFDN RPL36 LSM14A PEPD FCF1 TALDO1 PNN NOL10 NUDCD1 TNFAIP1 DHX37 MTDH SEC61G CASK GTF3C1 PSMB6 CPSF6 ARPC1B HACD3 PRDX4 SEPTIN10 MYH14 FLII HPD HBB VDAC2 EML2 SEC22B PRPF6 AIMP1 RSL24D1 PREX1 KCNJ1 GNAI2 CTR9 NUP107 REG1A HNRNPLL TCOF1 TTLL5 THOC3 CAND1 SEC31A PDCD6IP XRCC1 UTP6 GNL1 PGK1 SAR1B PPIL4 KIF23 PSMA2 NOP16 DSG1 PRDX1 HDGF POLR1C DDX46 TCP1 PSMC5 ESF1 AGL RBM22 MACROH2A1 PAH CTNND1 BPIFA1 TJP1 RPL22L1 NFIB PACSIN3 KIF13B SLC27A4 SEH1L DDX52 CIDEB RRP15 FXR2 GLYR1 PPIE CTTN ACLY SNRPE MRPS10 LRCH1 DAB2 VPS26A CHD1 POF1B SF3A1 ANP32B COPB2 UPF2 TPP1 LUC7L CALML5 PRKAR2A UTRN HNRNPA2B1 RPS15A ELF1 CLTA KAT7 SRP14 RBBP7 YTHDF2 BANF1 PLBD1 CBX8 RBBP4 RBM14 ABCG2 AP3S1 NDRG1 NGDN CRNKL1 MRPS35 ABT1 RPS20 C1orf35 TUBA4A DDX50 DDX1 TCERG1 ATAD1 RPS7 TAF5 AHSA1 DDX27 APEH PLEKHA7 ABCA9 VIM CDC5L MYO19 WDR26 EIF2S2 ABLIM3 KPLCE CHMP4B SLU7 NOC3L SCGB2A1 HNRNPUL1 RPL28 CEP43 ALDH1L1 DISC1 OTOA SERPINB3 NBR1 PRELP RPL26 STON2 LARP4B ITPRID2 NUDT21 DOCK7 ITGAE CPT1A ABCC2 ELOVL5 IMMT PCDH1 PPIL3 LLGL2 EXOSC9 TMEM214 HMGA1 ROBO1 LMNA PLPP3 CST6 CLTC LTV1 MFAP1 PRPF19 PIGR LMTK3 TRIOBP RAN TMPO EIF5B IMPA2 RPS27L PBRM1 EIF4G1 EHMT2 SUPT4H1 PSMA1 PSMD2 AATF LRP1 CLTB LUC7L2 HSD17B13 ZNF22 HTT MOV10 ATXN2L NUP88 RPL34 RXFP3 WDR3 SUPT16H PICALM EEF2 CTSZ TUBA1C LCN2 LEMD2 RPS3 POLR2J CHRNB2 PCYT1A PYM1 GNMT ELOC ASAH1 NKAP RPS8 ADD1 TRA2B STOM ASCC3 HNRNPL CCDC9 UFM1 WDR43 LEO1 TRANK1 SFN CGN ERBIN PRDX2 CGNL1 PKP1 TAF1 MYO1C NFRKB NAGK CYP2E1 NOSTRIN HABP4 SCP2 RECQL5 HECA RPS23 MTMR10 IVL ARFGAP2 S100A16 TMOD3 XIRP2 DDX24 H1-4 TGM1 SRPRA RPL35A RBM47 CALU CDC73 RPS5 FBL WDR91 PRPH LSM14B S100A7 ARPC2 PQBP1 UGT2B4 FGG EIF3H SON ACTL6A THAP11 LMNB1 FBXO11 DNAH8 H2AC21 SUPT5H S100A11 PRPF38A MAGOH EPRS1 YME1L1 DCAF1 RFC1 ECHDC1 GID8 RPL36A RPL37A RND3 IMP3 SEC23A NOL8 HNRNPD RPSA P4HB ARPC5 PPIL1 POLR2G ANKHD1 EIF3K PPP1CB TMT1A DDX31 RPL27A SEC16A CEBPB SRSF11 PARK7 RPS9 LRRFIP2 COPB1 TNS2 EWSR1 CLMN CST2 MATR3 ABCF1 CYP3A5 GTF3C4 CHP1 CLIC3 AKR1C2 CTSW NUP58 EPB41L4B RSRC1 SORBS2 DNAJC13 ENY2 SF3A2 TUBB4A UGT2B15 CACTIN AFG3L2 CPSF3 AP2A1 RPL7 SQSTM1 LIN7C SMARCC2 DNAJC21 KPRP SPTAN1 PAICS EVPL FAM120A RHOT1 CASP14 RBM10 PXMP2 GDI2 IQSEC1 CENPV SEPTIN2 DNAJB12 PGRMC1 PLS3 DHX16 METAP2 S100A6 SNU13 DMAP1 DCAF8 SMARCE1 ECI2 HAL TKT ENDOD1 ELAVL1 MYH9 NARS1 RBM5 ABLIM1 PRPF40A GIP TMCO1 ACTB PSMC6 RPL13A RPL10A CTSD CEPT1 PWP2 H4C16 A1CF MTUS1 DUS4L LORICRIN SF3B5 SUPT6H PUM3 SRCAP HNRNPM AP1M1 HNRNPU RPL21 SRSF7 CDK11B BLMH NMT2 TYMP ERCC3 RPL4 CAVIN2 SNW1 ZNF326 STAT6 ETFB SRPRB TPM4 A2ML1 KRT19 DDX54 LSM7 MTARC1 MYO5B EPB41L2 CANX MTSS1 ELOB EIF3F SAFB NDRG2 MAT1A ZC3H18 TRMT10C UTP3 CST1 ATP5IF1 CAT CRNN GOLGA8H PIK3C2A EXOSC1 MYO1B ARL6IP5 PSMB2 CTSV NUP85 TXN RAB3GAP2 H3-3B ZHX3 RPL12 DEK AP2S1 CSN2 KIAA1217 EEF1D NUCLEOLIN S100A14 LYPLA1 DCD EBNA1BP2 GSTP1 MYO5A TOMM70 PSMC2 UGP2 SNRNP27 PKM DRG1 TWNK FAM120C DAPK1 PSIP1 UPF3B PDCD11 SAA4 HP1BP3 RUVBL1 DHCR24 CBX1 ODF2 NAT10 SEC63 OLAH ZZEF1 DENND4B SNX9 GALC EMG1 RBM34 SELENBP1 ACTN4 USP37 SF3B4 CTSC SOD1 GTPBP4 VPS36 PIGO IMPDH2 DMBT1 CPA4 LSM2 CCDC124 PSMA7 NUP62 PEX3 TCL1B BTF3L4 ARGLU1 GCLM POLR1A AHNAK RPS28 MRPS25 PLD3 LAMA3 RTF1 TPR EIF2S3 RPL18 ARHGDIA PPFIBP2 SF3B1 NRN1 NMT1 GGCT DEFB134 MEPCE SUB1 MT-CO2 SPCS3 SIPA1L1 CBX3 UTP20 RPS16 EEF1G HABP2 SHROOM3 YWHAG ACTG1 CTNNA1 COL18A1 TECR THOC5 ANXA2 PHB2 PRPF3 PLEC DNAJB11 RPL23 CPSF7 SLC25A21 NUP155 DNAJC9 DNAJA2 DDX18 LACRT HMG20A RPL38 EIF3J KATNAL2 TENT4B SPRR1B RPL37 CPSF1 MRPS27 DES PHB1 AP1G1 STEEP1 NIP7 CSTA RAP1A APOB ITM2B EIF5A ATP6V1D HDAC2 RPF1 NDUFA8 GHRHR MTA1 RELN CDK5RAP3 NPEPPS U2SURP RPL6 LCN1 NUFIP2 HMGN2 NOP58 HSPG2 CNOT1 NOB1 CASC3 CFL1 UTP14A PRPF4 SLC38A4 DNAJC19 RAB18 HNRNPK NOP56 ELOA ACTBL2 RPL10 YTHDF3 DCAF10 SEC16B CACNA2D1 G3BP2 CCT7 DSP HIRA ZFTRAF1 TAF15 SORBS3 ADAR H1-5 LAMA4 ECM1 RPL17 CLOCK TAF6 USP45 GPSM2 EIF4A3 MORN5 ACP3 WDR33 ATAD3A ITGAM FLG RPS18 SNRPB2 SEC61A1 EDC4 MYL6B H2BC26 RPL35 KRAS CHD4 TCF25 API5 FLG2 ZNF37A REPS1 CYB5A CTSB CYP2J2 UBP1 RAB7A KLK7 LCLAT1 RPL8 NMNAT1 LARP7 LYZ MYO7A SBF1 HEATR1 SURF4 C4BPA ASL HSPA6 COL15A1 THOC7 URB1 KIF1C MAOB HSPB8 NUP54 SLC25A5 ARID2 NOL11 PDIA5 NHERF2 TUT7 HNRNPH1 RBPMS KIR3DL2 DMKN MPHOSPH10 SRRT AP2A2 SRRM1 LARP1B HNRNPAB CSNK2B UBR4 SET LINGO3 EPPK1 GATAD2A DDX51 PDS5B TRIM14 CEP20 POLR2I GAMT EXOSC7 NOL12 FIP1L1 MCM3AP SLTM ZC3H15 PNKD SLC25A15 AFG2A LTF ZFHX4 PCBD1 LDHA NFIX REEP3 UBA1 NOC2L PAXBP1 SEC61B TUBB4B EIF2B4 BGN LSM5 DEPTOR RAE1 AZGP1 CCT3 HNRNPR MYCBP2 SRP72 MTARC2 CPQ CWC25 PES1 RSRC2 RPL19 RPL31 SMARCB1 SMARCA2 IQGAP1 SPOCK1 RPL15 FLNB TRIM41 H2BC10 AQR ATP6V1E1 SLC25A22 NUP214 SEPTIN7 GTPBP1 NUP205 TPM3 CALR ALDOB GAPDH RPS3A SRSF6 CCAR1 DSG2 SF3B3 TLN2 PSMA4 SYF2 TMEM209 GPC4 DNAJC6 IFRD2 ERH NCOA5 MYO10 VWA8 PSMA3 STAU1 HBA2 BPIFA2 TINAGL1 RALBP1 PEBP1 CIRBP TOR1AIP1 PRH2 IAH1 THOC2 CHRNE RABL6 DHRS4 PABPC1 TRIP12 CUL1 ZC3H4 PNMT RPP25L AMZ2 FTSJ3 HSP90AB1 BRD1 TBPL1 CCDC47 IWS1 SMNDC1 STAG2 ACAD11 NXF1 COL4A5 CWC15 PLRG1 ALDOA SPTBN1 RPL18A VAMP7 CDC42BPB U2AF1 SIX5 CPSF2 STT3A RBM39 ADAMTS12 ARVCF GGH RPL7L1 KIF2A SNRNP70 RMDN3 UPF1 ATAD2B ONECUT2 RACK1 ZNF292 EMILIN1 LSM6 PSMB3 TAOK3 TGM7 EXOSC10 SRRM2 COL4A2 RRS1 CDC27 MYO6 SND1 MPRIP USP7 COL4A1 ABCF2 FXR1 DNAJC11 GFAP PIK3AP1 LETMD1 PPIA DNAJB6 ATP6V1H FBXO45 PRKRA ZHX1 CYP4Z1 PKP4 RPL13 MACF1 SEPTIN11 TAF4 NOL6 CEBPA FKBP15 HSD3B1 CALML3 SMC1A HMGB1 UGDH TM9SF3 POLR2A CST4 TOM1L2 P3H4 PACSIN2 NOS1AP PRPF31 XIAP TARDBP PURB PRRT4 PSMB7 NUP153 EIF2B1 PDIA3 TSR1 DPY30 RCC2 ATP6V0A1 CALD1 SLC25A42 SAMM50 HECTD3 MGST1 SRSF1 PSMA6 CDH2 ALDH3A2 ABCD3 HSD11B1 ZC3H7B CLIC1 EIF4G3 EXOSC4 WDR12 WDR18 EIF2S1 PFN1 YY1 SVIL SCAF4 RCN2 LASP1 RPL11 IDE MAP7D1 WDR75 MCFD2 DR1 WDR82 PKP2 RPL14 ASCC2 SFXN3 POP1 RNF2 FYTTD1 HSD17B11 RPS17 SMU1 FBN1 HERC2 TOP1 MLF2 RTCB ACBD5 EIF2B3 CAPN1 HSPB1 TSNARE1 DDX47 CLUH HSPA5 SUMO2 DENND6A ZNF638 ACACA ASCC1 WIZ SMPD4 PPIG VPS41 EIF3A SERPINB5 GSN ALDH1L2 ATRX NES PPL YWHAE SNRPA POLR2H GSTM5 MRPS34 RPS29 SRP19 MBD2 FAM32A RALY PCYOX1 CDC40 GDE1 ZNF592 SMARCA5 CAPZA1 RSPRY1 CSNK2A1 ADRA2C ACP5 KDM1A UMPS PPP1R42 HSP90B1 PHF14 RPLP0 ZNF800 FLOT2 IK EIF6 RCC1 CDSN CLU AP3D1 ZNF324 MUC5B CFI LSM12 SF3B2 NEMF KPNA3 ATP6V0D1 CSNK1A1 BTF3 SCPEP1 ILF3 FN1 RPL3 PURA AHCTF1 AGBL2 ZNRD2 S100P CCNL1 ALYREF PDZD11 VCP HELZ2 MKRN2OS IDH1 MACROH2A2 CCT2 LSM4 RBM25 C5orf24 PSMC1 DAP3 MRPS22 RPS21 TOP2B ADH1C NACA HSD17B10 RPLP2 CPNE3 GDF11 RPN2 NAV1 MYO3B NUP43 ZHX2 RFC2 ZFY ARHGAP21 NUCKS1 BRIX1 USP39 FLNA XAB2 RPS11 MYL6 EPB41 RPF2 RBM8A SRP54 EEF1B2 JUP UFL1 S100A4 HNF4A SLC37A4 RPS27 NOLC1 AGXT TWF1 DPM1 RGPD6 SRBD1 SNRNP40 NUP93 LSG1 HSP90AA1 BTBD9 ALDH7A1 ATP2A2 MAN2A1 EEFSEC RSF1 GLE1 BRD4 NOP10 RICTOR THOC1 EIF3D KIF1B ABCB4 BACC1 RAP1GAP2 CEBPZ SLC25A11 YTHDC2 ANKS1A SRP9 TMT1B DHX9 C2CD2L SEC13 RPS10 TAOK1 MUCL1 RRP9 SKAP2 LMNB2 FADS1 USP16 GPHN PPIH PCBP1 SNRPD3 AGPAT3 BAZ2A ZNF281 KMT2C AQP1 ACSL5 TOLLIP SEPTIN9 DDX5 TJP2 PSMB1 RPL5 RRP12 EIF3G TLN1 HNRNPF KPNA6 ANXA5 LSM3 PODXL SKP1 UTP18 PEX19 RBM28 JCHAIN FMR1 UTP4 MSN DENND1A WBP11 HNRNPA3 AVL9 FABP5 DDX21 DMTN LAMB2 UBE2N CDH1 SCAMP3 ARCN1 PCM1 MYO18A RPS19BP1 SRSF9 CROCC2 NKRF IL37 EPPIN UBAP2 NFIC MSL2 PPP1CA RPS12 CP RANGAP1 RBBP5 KANK2 PMEL STAG1 TNFRSF10B VDAC3 HPX ACTR3 CRH RPS25 MPO ZNF512 ADD3 MIF MAP4 VAMP4 CLINT1 RPP30 EXOSC2 ELP3 TRA2A PTBP1 WDR74 MRPS17 STAMBP DDOST SNRPD1 DICER1 SSB DCAF13 MLXIPL RBM26 RPL32 PNPLA7 GRWD1 GPI SEMG2 BHMT ACACB SNRNP200 TCF20 CAPZB AAAS ALB ARL6IP4 ADD2 ERLIN2 UTP14C MYO9B EXOSC6 ILF2 ANKRD17 CAPRIN1 CRTAP CMPK1 PSMB5 HNRNPUL2 SH3BGRL2 SGPL1 RPS14 ISY1 PPP1R37 CCDC50 RPS15 SMAP2 SRSF4 CHD3 U2AF2 SMR3B BAG2 INF2 OR1D4 YBX1 SCGB1D2 WTAP MYH10 CAPNS2 PPP2R1A TGM2 RALA COL6A2 SLK SF3B6 CPA3 PPIB NDST1 GAA TRIM56 KRR1 MOGS SQLE PTCD3 TNRC18 CHMP2A ESD SERBP1 ACIN1 LCP1 PARD3 BUD31 MAGT1 ATP6V1G1 NT5E CTRC ERC1 EPB41L5 CDC23 PLEKHA5 CSE1L FASN LPP ARPC1A DDX23 LUC7L3 KIT NUP35 ATP1B1 TPM1 LAMC1 SART1 LIMA1 CTSA ARID1A ACTR2 DPYSL2 HNRNPC ANXA1 KPNB1 ALDH1A1 EPS15 RDX SERPINB12 AGO1 PUF60 ADCY8 FLOT1 YTHDC1 FKBP11 DKC1 SETD2 HTATSF1 CHTOP RAB5A LMO7 SORBS1 SAFB2 RPS2 CHMP3 EXOC3L2 SART3 WDR81 DDX3X UBE2I CTSH BCR ENO3 SNX33 DHCR7 AP2M1 EFTUD2 HNRNPA1 RNASE7 NCBP1 SIN3A FUS EIF5 PLA2G4C THRAP3 TUBB6 NIFK AKAP13 EIF3E YWHAZ SRPK2 BCLAF1 NUP98 PTBP3 POLR2D TOMM20 LMAN1 RAI14 TMED9 CHCHD3 CCT4 RBPMS2 MAK16 PABPC4 SEC62 MRPL34 LIG3 RBM17 RPL24 STEAP3 YWHAQ SLC25A6 GCN1 IQGAP2 ZNF593 FOCAD OR6N2 MYEF2 SRSF3 ACTN1 ARPC3 NPM1 DBN1 COL1A2 SRPK1 NUDT5 ZRANB2 RAB8A RPS6 AP3B1 DHX29 DRAP1 COL6A3 CETN3 C3 ATP11C ACOX1 ANXA7 EIF3L ASS1 SNRPA1 PNO1 NFIA HBS1L KNG1 CDK9 MBNL1 GIGYF2 CWC22 SDR9C7 DIMT1 GNL2 ASPRV1 ZNF148 NUP188 CMAS SREK1 HRNR POLDIP3 RPL22 SLC27A2 SMARCA4 LSM8 TTN HNRNPA0 SRSF5 RANBP2 COPA BAG3 TCF7L2 GNL3 RMDN2 KRI1 FAU EMC1 ANK1 MYO1D MVP SRSF2 RABGAP1L BMP2K OSTC RAD23B UBAP2L TCEA3 CDA DPYD TPI1 KIDINS220 CCDC137 RBM27 SCARB2 REPS2 PPIL2 FAT3 PKP3 CTNNB1 VTN UBL5 SNTB2 ATP1A1 DCTN4 KLK10 CCT6A TRAPPC10 OGDH CAPZA2 MUC7 CPSF4 VAPB RNPS1 MRPS23 PDIA6 SYNCRIP DDX10 NME2 AP3M1 NIPBL SRP68 DSC1 SAP18 ME1 DDX17 DHX30 NDUFS5 GEMIN4 PSMD4 GPNMB SNRPF HSPA8 ZBTB20 LAMA5 COPG1 BMAL1 BCAS2 SMARCD2 SMC3 SERPINA12 LETM1 H1-0 SBSN RBM12 GATAD2B AP1B1 DSTN PRPF8 WDR46 DHX15 TJP3 RPL27 GJB1 GLUL RPL7A DDB1 PPP1R11 OTUD4 TLE5 CYB5R3 PRPF38B BRD3 WDR5 MAP7 CKAP4 TRIM28 NDUFA5 ARPC5L GGCX EGFR NUP37 PSMD11 H3-7 RPN1 EIF3C GFPT1 KLK5 MICOS13 PTPMT1 EIF4A1 SUMO1 ABCE1 MTFR1L FBXL17 DPF2 BMS1 INTS3 COXFA4 CSTB SNRPC RBM15 ETF1 SSRP1 COL6A1 BOP1 FARSB MSI2 CYP2A13 PEX5 RFC4 BYSL NID1 MECP2 MTA2 WRNIP1 RBM19 SKIC8 CAVIN1 RBM42 VCL TOP2A VDAC1 PPP1R12A NUP210 DDRGK1 PA2G4 DCAF7 EIF3B NHSL3 ICE1 NSA2 VIRMA USP10 RPS19 LGALS7B XRCC6 PHF21A HNRNPH2 NOP14 PSMB4 CHD2 RO60 SLC27A5 KRT10 NVL SSR3 KPNA4 MTX2 SRD5A3 RAD21 TRIM49C FBLL1 TBL3 ENO1 TGM5 ACTR10 TSLIG3A VARS1 ANK3 POLR2B HIP1R PDZK1 VAPA SBNO1 ZSCAN26 NCBP2 NIPSNAP1 DYNC1H1 MRPL22 LTA4H CHERP IQSEC3 ZNF419 CCT8 ACSL1 S100A8 SLC25A20 FGA S100A9 AGRN DIAPH1 TUBB2A PPFIBP1 PLEKHA6 KNTC1 VAT1 ATP6V1A GNL3L SLC25A3 MYL9 SELP SNTB1 H3C13 HDAC1 NONO ZMYND8 GNAT1 UGT1A6 PNPLA6 S100A2 HDLBP MYH11 NTM EHD3 ZFR BBOX1 CDK1 PTMS RPL23A CNOT12 GNB2 GSDMA FGB PIP ANXA11 KPNA1 RRBP1 DNTTIP2 HEXB PCF11 VNN2 DHX8 PRDX6 PHF5A NUMB GAR1 SF3A3 ACTR1A SNRPD2 WDR36 SERPINB2 TF PDCD4 UTP11 SPCS2 DDX56 NUMA1 PNP FKBP8 ALDH9A1 NELL2 POLR2C SSR4 ZMYND11 KRT8
